Paper: PMC2826595
Gene lists read by software from the paper's tables and supplementary files (Rummagene). Names were converted to human gene symbols, whatever the organism studied; row order is not kept.

Column: v1.xml-Table_2-Gene
Genes (12): MT-ATP6 MT-ATP8 MT-CO1 MT-CO2 MT-CO3 MT-ND1 MT-ND2 MT-ND3 MT-ND4 MT-ND4L MT-ND5 MT-ND6
